Paper: PMC13737645
Source: Rummagene, which extracts columns of genes from supplementary tables. Genes are given as human symbols even where the study used another organism, and not in the table's order.

Column: v1.xml-Table_3-Transcription_factor_name
Genes (7): RBPJ, SP5, ZNF417, EBF2, EGR3, HAND2, E2F7

Column: 12864_2026_13265_MOESM2_ESM.xlsx-Table_S10-match_altname
Genes (21): RBPJ, KLF15, E2F7, ZEB1, NHLH2, EGR3, GLI3, EBF1, SP1, HAND2, ZFP57, SP5, EBF4, ZBED1, GCM2, ZNF610, EBF2, KLF13, SP3, YY2, ZNF417

Column: 12864_2026_13265_MOESM2_ESM.xlsx-Table_S11-match_altname
Genes (20): SP5, EGR3, GLI3, EBF2, TFAP2C, KLF15, NRF1, RBPJ, YY2, ZNF417, SP1, E2F3, ZNF610, ZFP57, ZEB1, HAND2, E2F7, ZBED1, NHLH2, SP3

Column: 12864_2026_13265_MOESM2_ESM.xlsx-Table_S12-match_altname
Genes (10): LHX1, POU6F1, E2F7, ELK1, SP5, BHLHE22, LHX5, ARGFX, RBPJ, KLF15

Column: 12864_2026_13265_MOESM2_ESM.xlsx-Table_S13-match_altname
Genes (7): RBPJ, ZNF610, BHLHE22, IKZF2, LHX1, SP5, HAND2

Column: 12864_2026_13265_MOESM2_ESM.xlsx-Table_S14-Transcription_Factor_Name
Genes (27): KLF13, POU6F1, GCM2, E2F7, ARGFX, TFAP2C, EBF1, SP1, ZFP57, KLF15, ZNF417, LHX5, YY2, GLI3, EGR3, SP5, E2F3, ZBED1, IKZF2, NHLH2, ELK1, HAND2, ZEB1, BHLHE22, ZNF610, SP3, RBPJ
